Paper: PMC3733613 (part 1 of 3)
Source: Rummagene, which extracts columns of genes from supplementary tables. Genes are given as human symbols even where the study used another organism, and not in the table's order.

Column: 1479-5876-11-177-S4.xls-First_Module_GSEA-Unnamed_0
Caption: nodes (Figure 2A) is significantly enriched for regulation of transcription, the second module with 15**4**  Additional file 4Enrichment analysis results for each module subnetwork of DHN. Detailed results of gene set enrichment analysis for proteins of four giant components (modules) using the category of GO Biological Process. Description: Result table of GSEA GO biological process analysis on each DHN modules  Click here for file
Genes (1776): AASS, ABCB7, ABCC9, ABCD3, ABT1, ACAD8, ACAT1, ACIN1, ACOT8, ACP3, ACP6, ACTA2, ACTL6A, ACTL6B, ACTR3B, ACTR5, ACTR6, ACTR8, ADARB2, ADRM1, ADSS2, AGL, AGO1, AGO2, AGO3, AGO4, AGR2, AHCTF1, AHCY, AHR, AIP, AJAP1, AK2, AKAP1, AKAP11, AKAP13, AKAP9, AKR1B1, ALDH18A1, ALDH1B1, ALPP, AMFR, ANAPC1, ANGPTL1, ANP32B, ANTXR1, ANXA13, ANXA3, APC, APC2, APEX1, APOBEC3G, APOL1, APOL2, APRT, AR, ARCN1, ARF4, ARF6, ARFGAP3, ARFRP1, ARHGAP35, ARHGDIA, ARHGEF4, ARID1A, ARID1B, ARID2, ARID3A, ARID4A, ARID4B, ARID5B, ARIH2, ARL3, ARL4D, ARL5B, ARNT, ARNT2, ARSL, ASAH1, ASCC2, ASCL1, ASCL2, ASNS, ASS1, ASXL2, ATAD2, ATF3, ATF4, ATF7, ATG5, ATIC, ATN1, ATOH1, ATOX1, ATP1A1, ATP2A2, ATP5MG, ATP5MK, ATP5PB, ATP5PO, ATP6V1E1, ATP7B, ATRX, ATXN1, ATXN2, ATXN7, AXIN1, B2M, BACH1, BAG1, BAG6, BAK1, BANP, BAP1, BARD1, BARHL1, BATF, BAZ1B, BCAM, BCAS2, BCCIP, BCKDK, BCL11B, BCL2L1, BCL2L2, BCL3, BCL6, BCL9, BCOR, BLM, BLOC1S1, BMAL1, BMI1, BMP6, BNIP3L, BOC, BPNT1, BPY2, BRCA1, BRCC3, BRD2, BRF1, BRI3BP, BRIP1, BRMS1, BRWD1, BRWD3, BTAF1, BTBD2, BTF3, BTG1, BTRC, BUB1B, BUB3, C1D, C1QTNF1, CA9, CAB39, CACNA1A, CACYBP, CALCOCO2, CALR, CAMK4, CAND2, CARM1, CASKIN1, CBFA2T2, CBFA2T3, CBFB, CBX1, CBX4, CBX5, CBX8, CCAR1, CCDC106, CCDC59, CCDC85B, CCDC91, CCDC92, CCL18, CCN1, CCNA2, CCNB1, CCNC, CCND1, CCND3, CCNDBP1, CCNE1, CCNE2, CCNG1, CCNL2, CCNT1, CCNT2, CD1A, CD1B, CD1C, CD1D, CD2BP2, CD8A, CD8B, CDAN1, CDC14B, CDC16, CDC20, CDC23, CDC25C, CDC40, CDC42BPB, CDC5L, CDC6, CDC73, CDH10, CDH16, CDH17, CDH18, CDH6, CDH7, CDH8, CDK10, CDK11B, CDK19, CDK8, CDKN1C, CDKN2A, CDKN2B, CDKN2C, CDKN2D, CDON, CDS1, CDX2, CEACAM5, CEBPA, CEBPB, CEBPD, CEBPE, CEBPG, CEBPZ, CECR2, CEP70, CEP72, CERS2, CERT1, CETP, CHAF1A, CHAF1B, CHD1, CHD2, CHD4, CHD8, CHD9, CHEK2, CHFR, CHGB, CHIC2, CHMP4B, CHRNB1, CIDEA, CIITA, CITED1, CITED2, CITED4, CKMT1B, CLOCK, CLPP, CLPX, CLSPN, CNOT3, CNPY2, CNTN2, COIL, COP1, COPS2, COPS3, COPS5, COPS6, COPS7A, COPS8, COPZ1, COQ6, CORO2A, COTL1, COX17, COX4I1, COX4I2, COX5A, COX5B, COXFA4, CPAP, CPNE4, CPSF1, CPSF2, CPSF6, CRABP2, CRACR2A, CREBBP, CRELD1, CRIPTO, CRMP1, CRX, CRY2, CRYZ, CS, CSE1L, CSH2, CSRP2, CSTF1, CSTF2, CSTF3, CTBP1, CTBP2, CTBS, CTCF, CTCFL, CTDSP2, CTNNA3, CTNNB1, CTNNBIP1, CUEDC2, CUL1, CUL2, CUL3, CUL4A, CUL4B, CUL7, CXADR, CYB5A, CYB5R1, CYB5R3, CYC1, CYCS, DACH1, DAD1, DARS1, DAZAP2, DBP, DCAF6, DCTN2, DCXR, DDB1, DDB2, DDC, DDIT3, DDOST, DDT, DDX21, DDX52, DDX54, DGAT1, DHCR24, DHX30, DHX34, DICER1, DLAT, DLX1, DLX2, DLX5, DNAJB6, DNAJC7, DNALI1, DNM2, DNMT1, DNMT3A, DNMT3B, DNMT3L, DNTTIP2, DPM1, DPPA2, DR1, DRC9, DSC3, DST, DSTN, DTX3L, DUSP29, DVL1, DYDC2, DYNC1I2, DYNLRB1, DYNLT3, E2F1, E2F3, E2F4, E2F5, EAF1, EBF3, ECHS1, ECSIT, EDF1, EEF1D, EFEMP2, EGLN1, EGLN2, EGLN3, EGR1, EHMT1, EID1, EID2, EIF1AX, EIF1B, EIF2AK3, EIF2B1, EIF2B2, EIF2S1, EIF2S3, EIF4ENIF1, ELAVL3, ELF1, ELF2, ELF3, ELF4, ELK4, ELL, ELL2, ELOC, ELP1, EMB, EMC1, EMC8, EP300, EP400, EPAS1, EPB41, EPC1, EPC2, ERAS, ERBIN, ERCC3, ERCC5, ERCC6, ERG, ERP29, ESD, ESR1, ESR2, ESRRA, ESRRB, ESRRG, ETFA, ETFB, ETS1, ETS2, ETV4, ETV5, ETV6, EWSR1, EXOC1, EXOC3, EXOC5, EXOC8, EZH2, FABP1, FABP5, FAM120C, FANCD2, FATE1, FAU, FBXO11, FBXO34, FCHO1, FDX1, FDXR, FEN1, FH, FHIT, FHL1, FKBP2, FKBP4, FKBP5, FLI1, FNBP1, FOS, FOSB, FOSL1, FOSL2, FOXA1, FOXA2, FOXA3, FOXC1, FOXD3, FOXF2, FTL, FTSJ1, FUS, FXYD1, FXYD2, FXYD6, FXYD7, FZR1, GABARAPL2, GABPA, GADD45A, GADD45B, GADD45G, GANAB, GATA1, GATA2, GATA3, GATA4, GATA5, GATA6, GCC1, GCDH, GCM1, GCN1, GCSH, GDF9, GDI2, GEMIN7, GET1, GFER, GFI1, GFI1B, GFM1, GH1, GLI3, GLMN, GLO1, GLRA2, GLUD1, GMEB1, GMEB2, GMPPB, GMPS, GNB2, GNL3, GNPDA1, GOLGA2, GOLGA4, GOT2, GPBP1, GPBP1L1, GPR135, GPS1, GPS2, GPX7, GRIPAP1, GSC, GSPT1, GSTK1, GSTM4, GSTO1, GTF2A1, GTF2A2, GTF2B, GTF2E1, GTF2E2, GTF2F1, GTF2F2, GTF2I, GTF3C1, GTF3C2, GTF3C3, GTF3C5, GYG1, GYPC, GZMA, H1-0, H2AC14, H2AC20, H2AC25, H2AZ1, H2BC1, H2BC13, H2BC21, H3-4, H3C14, HADHA, HAP1, HAS1, HASPIN, HBB, HCFC1, HDAC1, HDAC10, HDAC3, HDAC4, HDAC8, HDAC9, HDGF, HELB, HELLS, HELZ, HELZ2, HERC1, HERC5, HERPUD1, HESX1, HEXIM1, HGS, HHEX, HIC1, HIC2, HIF1A, HIF3A, HIGD1A, HIPK2, HIRA, HK2, HLA-A, HLA-B, HLA-C, HLA-DRA, HLA-DRB1, HLA-E, HLA-F, HLA-G, HLF, HMG20B, HMGA1, HMGB1, HMGB2, HMGCS1, HMOX2, HNF4A, HNRNPDL, HOOK2, HOXA10, HOXA11, HOXA5, HOXA9, HOXB1, HOXB2, HOXB3, HOXB4, HOXB6, HOXB7, HOXB8, HOXB9, HOXC6, HOXD10, HOXD11, HOXD3, HOXD4, HOXD8, HOXD9, HPRT1, HR, HSF1, HSF2, HSF4, HSPA14, HSPA4L, HSPB3, HSPE1, HTN1, HTR1E, HTR4, HUS1, HUS1B, IARS1, ID1, ID3, IDH3G, IDI2, IER3IP1, IFI16, IFI27, IFIT1, IFIT3, IFNG, IFNGR2, IFRD1, IGSF21, IK, IKBKE, IKZF1, IKZF3, IL17RB, IL33R, IL36RN, IMMT, ING1, ING3, ING4, ING5, INSM1, IPO4, IPO9, IQGAP3, IRAK1, IRF1, IRF2, IRF3, IRF4, IRF5, IRF8, IRX4, ISG15, ISL1, ISL2, ITGB3BP, ITSN2, JAZF1, JDP2, JMJD1C, JMY, JPH1, JUNB, JUND, KANSL1, KARS1, KAT6A, KAT6B, KAT7, KAT8, KCNK18, KCNMB1, KCNQ1, KCTD13, KCTD17, KCTD5, KHDRBS2, KHSRP, KIAA1549, KIF11, KIF13B, KIF3B, KIF5A, KIFAP3, KLF1, KLF10, KLF11, KLF13, KLF16, KLF4, KLF5, KLF6, KLF9, KLHL12, KLHL13, KMT2A, KMT2C, KPNA1, KPNA2, KPNA4, KRT15, KRTCAP2, LAGE3, LAMTOR5, LARS1, LDB1, LDOC1, LEF1, LEFTY2, LGALS3BP, LHX1, LHX3, LHX9, LILRA3, LIN9, LITAF, LMO2, LMO4, LMTK3, LMX1A, LOXHD1, LPL, LRAT, LRCH4, LRPAP1, LSM1, LSM12, LSM3, LSM4, LSM5, LSM6, LSM8, LTA4H, LUC7L3, LYPLA1, LYST, MACF1, MACROH2A1, MAD1L1, MAD2L1, MAD2L1BP, MAF, MAF1, MAFG, MAFK, MAGEA1, MAGEA4, MAGEA6, MAGEB18, MAGEB2, MAGED1, MAGED2, MAGI2, MAML1, MAML2, MAP2K6, MAPK7, MAPRE1, MAPRE2, MAST2, MAT2A, MAX, MBD3, MBD3L1, MCAT, MCC, MCM10, MCM3AP, MCM7, MDC1, MDFI, MDM2, MDM4, MECOM, MECP2, MED10, MED11, MED12, MED19, MED28, MED31, MED4, MED6, MED8, MED9, MEF2A, MEF2C, MEF2D, MEIS1, MEIS2, MEN1, MFN1, MGLL, MIER1, MIF, MITF, MIX23, MKKS, MLF2, MLH1, MLLT10, MN1, MNS1, MNT, MORF4L1, MORF4L2, MPC1, MPG, MPHOSPH6, MPP1, MRAS, MRE11, MRM3, MRPL13, MRPL14, MRPL4, MRPL57, MRPS14, MRPS18B, MRPS34, MRTFA, MSC, MSH2, MSH3, MSH6, MSX1, MSX2, MT-CO2, MTA1, MTA2, MTCP1, MTMR6, MTPN, MTUS2, MVK, MVP, MXD1, MXD4, MXI1, MYB, MYBL1, MYBL2, MYC, MYH8, MYL1, MYL11, MYO1D, MYO5B, MYOD1, MYOG, N4BP2, N4BP3, NAA11, NACA, NARS1, NASP, NAT8, NAV2, NBPF3, NCAPG, NCOA1, NCOA2, NCOA3, NCOA4, NCOA6, NCOR1, NCOR2, NDFIP1, NDFIP2, NDN, NDUFA5, NDUFA6, NDUFA8, NDUFB1, NDUFS2, NDUFS3, NDUFV1, NDUFV2, NEDD1, NEDD4, NEDD8, NEK2, NELFCD, NELFE, NEURL2, NEUROD1, NEUROG1, NF1, NFATC1, NFATC2, NFATC4, NFE2, NFE2L1, NFE2L2, NFIA, NFIC, NFIX, NFYA, NFYB, NFYC, NIF3L1, NIPSNAP2, NKRF, NKX3-1, NLE1, NME3, NOC4L, NOL8, NOMO1, NOTCH4, NPAS2, NPAT, NPEPPS, NR0B1, NR0B2, NR1D1, NR1D2, NR1H2, NR1H3, NR1H4, NR1I2, NR1I3, NR2C1, NR2C2, NR2E3, NR2F1, NR2F2, NR2F6, NR3C1, NR3C2, NR4A1, NR4A2, NR5A1, NR5A2, NR6A1, NRAS, NRBP1, NRF1, NRIP1, NRIP2, NSD1, NSFL1C, NSMCE3, NUDC, NUDT11, NUDT21, NUDT5, NUFIP1, NUMA1, NUMBL, NUP153, NUP155, NUP160, NUP205, NUP62, NUP98, NUPR1, NUTF2, OAT, OGDH, OGFOD2, OGG1, OLIG2, ONECUT1, OPN1LW, OPN1MW, OR10J1, OR4C12, OR5H6, ORC1, ORC2, ORC4, OS9, OTUD7B, OXT, P4HA1, PAEP, PAFAH1B2, PAFAH1B3, PAICS, PAK2, PAK6, PANX3, PAQR3, PARD3, PARP4, PAX5, PAX6, PAX8, PBRM1, PBX1, PBX2, PCBD1, PCBP1, PCBP2, PCDH7, PCDH9, PCNT, PDAP1, PDCD5, PDHA2, PDHB, PDHX, PDIA3, PDIA4, PDK1, PDLIM1, PDXK, PDZK1IP1, PEBP4, PECR, PELI1, PELI3, PEX14, PEX6, PFAS, PFKP, PFN2, PGD, PGR, PGRMC1, PGRMC2, PHACTR3, PHACTR4, PHB2, PHF21A, PHF8, PHLDA3, PHOX2A, PHPT1, PHYHIP, PIAS1, PIAS2, PIN4, PINX1, PITPNB, PITX1, PITX2, PIWIL1, PIWIL2, PIWIL4, PJA1, PJA2, PKNOX1, PKNOX2, PLAGL1, PLEKHA4, PLEKHA5, PLOD3, PLPP2, PLPP3, PLRG1, PMF1, PML, PNN, PNPT1, PNRC1, PNRC2, POC1B, POLA1, POLA2, POLB, POLD1, POLE, POLE2, POLR2A, POLR2B, POLR2C, POLR2D, POLR2F, POLR2G, POLR2H, POLR2I, POLR2J, POLR2K, POLR2L, POLR3A, POLR3C, POLR3F, POM121, POR, POU1F1, POU2AF1, POU2F1, POU2F2, POU3F1, POU3F2, POU4F2, POU5F1, PPA1, PPARA, PPARD, PPARG, PPARGC1B, PPIB, PPID, PPIG, PPIL1, PPM1D, PPP1CA, PPP1CC, PPP1R11, PPP1R13L, PPP1R15A, PPP1R18, PPP1R9A, PPP1R9B, PPP2R3A, PPP5C, PPRC1, PPT1, PQBP1, PRDM1, PRDM2, PRDX5, PREP, PRF1, PRIM1, PRKAR1B, PRKAR2A, PRKCSH, PRKRA, PRL, PRMT2, PROX1, PRPF19, PRPF3, PRPF38A, PRPF4, PRPF40A, PRPF6, PRPSAP1, PRRG2, PRTFDC1, PSIP1, PSMA1, PSMA2, PSMA3, PSMA4, PSMA6, PSMA7, PSMB1, PSMB10, PSMB2, PSMB3, PSMB4, PSMB6, PSMB7, PSMB8, PSMB9, PSMC1, PSMC2, PSMC3, PSMC3IP, PSMC4, PSMC5, PSMC6, PSMD10, PSMD11, PSMD12, PSMD14, PSMD3, PSMD4, PSMD5, PSMD6, PSMD7, PSMD8, PSME3, PSME4, PSTPIP1, PTBP2, PTEN, PTGES2, PTGES3, PTGS2, PTMA, PTMS, PTN, PTP4A3, PTPN14, PTPRZ1, PTRH2, PTTG1, PUF60, PURA, PYGO1, PYGO2, RAB11B, RAB13, RAB14, RAB27A, RAB2B, RAB34, RAB37, RAB38, RAB5C, RAB6A, RAB8A, RAC2, RAC3, RAD23A, RAD23B, RAD50, RAD51, RAD51D, RAD52, RAD9A, RAD9B, RAF1, RANBP1, RANBP2, RAPGEF2, RARA, RARB, RARG, RASD2, RASL11B, RASL12, RASSF4, RBAK, RBBP4, RBBP5, RBFOX2, RBL1, RBL2, RBM14, RBM8A, RBP1, RBPMS, RBX1, RCC1, RCHY1, RCOR1, RECQL, RECQL5, REG1B, RERE, REST, REV3L, REXO2, REXO4, RFC1, RFC2, RFC3, RFC4, RFC5, RFLNB, RFX1, RFX2, RFX3, RFX4, RFXANK, RFXAP, RGL2, RGS10, RHEBL1, RHOC, RIBC2, RIDA, RIT1, RND2, RNF11, RNF111, RNF128, RNF139, RNF14, RNF183, RNF19A, RNF25, RNF4, RNF43, RNF8, RNGTT, RNH1, RNMT, RNPS1, ROR2, RORA, RORB, RP1, RPA2, RPA3, RPL32, RPL34, RPL38, RPN1, RPP30, RPS21, RPS29, RRAS2, RRBP1, RREB1, RRM1, RRM2, RRM2B, RRN3, RSBN1, RSL1D1, RSPH14, RSU1, RTCA, RUNX1, RUNX1T1, RUNX2, RUNX3, RWDD3, RXRA, RXRB, RXRG, S100A12, S100A2, S100A4, SAE1, SAFB, SAP18, SAP30, SART1, SART3, SAT1, SATB1, SATB2, SBDS, SCAF11, SCAMP1, SCAP, SCARF1, SCNN1A, SCNN1B, SCNN1G, SCP2, SDAD1, SDHB, SDSL, SEC23A, SEC23B, SEC61A1, SELENBP1, SENP1, SENP3, SENP7, SERINC3, SERPINA7, SERPINB9, SERTAD1, SERTAD2, SET, SETBP1, SETD1A, SETDB1, SF1, SF3A1, SFI1, SFXN1, SFXN4, SGF29, SGTA, SH3GL1, SHD, SIAH1, SIM1, SIN3A, SIN3B, SIRT1, SIRT2, SIX1, SIX3, SIX5, SIX6, SKI, SKIC8, SKIL, SKP2, SLC12A3, SLC16A2, SLC1A1, SLC25A12, SLC25A22, SLC2A1, SLC4A2, SLIT2, SMAD1, SMAD2, SMAD3, SMAD4, SMAD5, SMAD6, SMAD7, SMAD9, SMARCA1, SMARCA2, SMARCA4, SMARCB1, SMARCC1, SMARCD1, SMARCD2, SMARCD3, SMARCE1, SMC1A, SMN1, SMNDC1, SMO, SMURF2, SMYD2, SMYD3, SNAPC1, SNAPC2, SNAPC4, SNIP1, SNRNP40, SNRPB2, SNRPC, SNRPF, SNRPN, SNU13, SNW1, SOD2, SORD, SOX1, SOX10, SOX17, SOX18, SOX2, SOX4, SOX6, SOX8, SOX9, SP1, SP100, SP3, SP4, SPDEF, SPI1, SPOP, SPPL2A, SPRY4, SPTLC2, SQSTM1, SRA1, SRCAP, SREBF1, SREBF2, SRF, SRGAP3, SRM, SRPRB, SRRM1, SRSF2, SRSF3, SRSF4, SRSF5, SRY, SS18, SS18L1, SSBP2, SSH1, SSR1, SSX1, STAB2, STAMBP, STAMBPL1, STAT4, STAT6, STIP1, STK3, STK35, STK40, STN1, STOM, STUB1, STX11, STX5, SUB1, SUCLG1, SUDS3, SULT1E1, SUMO1, SUMO2, SUMO3, SUPT16H, SUPT3H, SUPT5H, SUPT7L, SUV39H1, SUZ12, TAB3, TAC1, TACC2, TADA2A, TADA3, TAF1, TAF10, TAF11, TAF12, TAF13, TAF15, TAF1A, TAF1C, TAF3, TAF4, TAF4B, TAF5, TAF5L, TAF6, TAF7, TAF7L, TAF9, TAGLN2, TAL1, TALDO1, TAP1, TAP2, TAPBP, TARBP2, TARDBP, TARS1, TARS3, TASP1, TAT, TAX1BP1, TAX1BP3, TBCA, TBL1X, TBL1XR1, TBP, TBPL1, TBX19, TCAP, TCEA1, TCERG1, TCF12, TCF20, TCF3, TCF4, TCF7L1, TDG, TEAD1, TEAD2, TEP1, TERF1, TEX11, TFAM, TFAP2B, TFAP2C, TFDP1, TFDP2, TFE3, TFRC, TGFBR2, TGIF2, THAP1, THAP11, THOC7, THRA, THRB, TIFA, TIMM13, TIMP2, TJP2, TK1, TKT, TLE1, TLE2, TLE3, TLE4, TLE5, TLR3, TMBIM4, TMCO1, TMEM33, TMEM62, TMF1, TMPRSS3, TNFRSF10D, TNFRSF8, TNKS, TNNT1, TOB1, TOMM34, TOP2A, TOP2B, TOPBP1, TOPORS, TOR1AIP2, TP53, TP53BP1, TP53BP2, TP53INP1, TP73, TPD52, TPD52L2, TPT1, TRAF3IP3, TRAF6, TRAFD1, TRAM2, TRERF1, TRIAP1, TRIM21, TRIM23, TRIM24, TRIM27, TRIM33, TRIM59, TRIM63, TRIM69, TRIP10, TRIP4, TRMT112, TRPS1, TRPV5, TRRAP, TSC22D1, TSEN54, TSG101, TSLIG3A, TSN, TSNAX, TSR1, TSSK1B, TSSK3, TTF1, TTLL12, TUBG1, TUBGCP6, TWIST1, TWIST2, TXNDC17, TXNRD1, U2AF1, U2AF2, U2SURP, UBALD1, UBE2A, UBE2B, UBE2D1, UBE2D2, UBE2D3, UBE2E1, UBE2I, UBE2L3, UBE2M, UBE2N, UBE2Q1, UBE2V1, UBE2V2, UBE2Z, UBE3A, UBE3C, UBQLN2, UBTF, UCHL1, UCK2, UFD1, UGGT1, ULK1, UNC5A, UQCRC1, USF1, USF2, USP15, USP4, USP49, USP5, UXT, VAMP3, VARS1, VDR, VEZT, VHL, VHLL, VPS28, VPS37D, VPS72, WBP11, WDR25, WDR33, WDR37, WDR5, WDR5B, WDR76, WDR82, WNK4, WNT16, WNT2B, WRAP73, WT1, WWP2, XBP1, XPC, XPOT, XRCC1, YAP1, YARS1, YEATS4, YJU2B, YY1, YY1AP1, ZBTB16, ZBTB17, ZBTB2, ZBTB32, ZBTB33, ZBTB6, ZBTB7A, ZC3HAV1, ZCCHC10, ZDHHC3, ZDHHC4, ZFYVE9, ZG16, ZMYM3, ZMYND11, ZNF121, ZNF165, ZNF174, ZNF208, ZNF217, ZNF317, ZNF335, ZNF350, ZNF354A, ZNF362, ZNF384, ZNF451, ZNF521, ZNF592, ZNF639, ZNF646, ZNF652, ZNF653, ZNF687, ZNF74, ZNF76, ZNF8, ZNHIT1, ZNHIT3, ZRANB1, ZRSR2, ZW10, ZWINT, ZYG11B

Column: 1479-5876-11-177-S4.xls-Second_Module_GSEA-Unnamed_0
Genes (1415): AAK1, AATF, ABAT, ABCG5, ABL1, ABL2, ABR, ABRA, ACACB, ACKR3, ACOX3, ACP1, ACTB, ACTN4, ACTR1B, ACVR1, ACVR1B, ACVR2A, ACVR2B, ADAM10, ADAM12, ADAM15, ADAM17, ADAM28, ADCK1, ADCY5, ADCY7, ADD2, ADK, AFDN, AFF2, AFF4, AGPAT4, AGTR1, AHRR, AIRE, AJUBA, AK1, AKAP12, AKAP14, AKAP6, AKT1, AKT3, ALCAM, ALDOA, ALK, ALOX5, AMPH, ANAPC5, ANAPC7, ANK2, ANK3, ANKS1A, ANP32A, ANXA2, ANXA7, AP2A1, AP2B1, APBB2, APBB3, APLP2, APOL5, AQP1, AQP3, AQP4, ARAF, ARHGAP1, ARHGAP21, ARHGAP32, ARHGAP33, ARHGAP5, ARHGEF1, ARHGEF11, ARHGEF15, ARHGEF17, ARHGEF5, ARHGEF7, ARPC1B, ASB16, ASXL1, ATAD3B, ATF1, ATF2, ATG12, ATM, ATP1B1, ATP2A1, ATP2B1, ATP5F1A, ATP5F1B, ATP5F1C, ATP5F1D, ATR, AURKA, AURKAIP1, AVIL, AVPR2, AXL, AZI2, BAAT, BAD, BAG3, BAZ2A, BBS7, BCAR1, BCAR3, BCL10, BCL2, BCL2A1, BCL2L11, BCR, BDKRB2, BDNF, BDP1, BICRA, BID, BIN1, BIRC5, BLK, BLVRA, BMF, BMP2K, BMP8B, BMPR1A, BMX, BNIP2, BRAF, BRCA2, BRD3, BRD4, BRD7, BST1, BTC, BTK, BTLA, BUB1, C6, CABLES2, CABYR, CACNA1F, CACNB2, CAD, CAMK2A, CAMK2B, CAMK2D, CAMK2N1, CAMK2N2, CAMKK1, CAMLG, CAP1, CAPN2, CARD8, CARHSP1, CASP9, CASQ2, CASR, CAST, CAT, CAV1, CAV2, CAV3, CAVIN2, CBL, CBLB, CBLC, CBR3, CCDC6, CCKBR, CCNA1, CCNB1IP1, CCNB2, CCNF, CCNH, CCR10, CCR2, CCR3, CCR5, CD163, CD19, CD2, CD22, CD226, CD24, CD247, CD28, CD2AP, CD33, CD34, CD38, CD3E, CD48, CD5, CD55, CD58, CD6, CD72, CD79A, CD79B, CD80, CD86, CDC25A, CDC25B, CDC27, CDC34, CDC37, CDC37L1, CDC42EP4, CDC7, CDCA3, CDCP1, CDH11, CDH2, CDH4, CDH5, CDK12, CDK13, CDK15, CDK2, CDK20, CDK2AP1, CDK3, CDK5, CDK5R1, CDK5R2, CDK5RAP1, CDK7, CDK9, CDKL1, CDKL5, CDKN1A, CDKN1B, CDKN3, CDT1, CEACAM1, CEACAM3, CELF2, CELSR2, CELSR3, CENPA, CENPF, CEP55, CETN1, CHAT, CHEK1, CHN1, CHN2, CHRFAM7A, CHRND, CHST1, CISH, CIT, CKAP4, CKAP5, CKM, CKS1B, CKS2, CLEC4A, CLIC3, CLK1, CLK2, CLYBL, CMTM3, CNIH4, CNN1, CNN2, CNN3, CNTF, CNTFR, CNTN1, CNTNAP1, COQ8A, CREB1, CREB5, CREM, CRIP2, CRK, CRKL, CRP, CRY1, CRYBB3, CSF1, CSF1R, CSF2RA, CSF2RB, CSF3R, CSK, CSN3, CSNK1A1, CSNK1A1L, CSNK1D, CSNK1E, CSNK1G2, CSNK1G3, CSNK2A1, CSNK2A2, CSNK2B, CSPG4, CTDP1, CTDSPL, CTF1, CTLA4, CTNNA1, CTNND1, CTNND2, CXCR4, CYP4F2, CYTH2, DAB1, DAB2IP, DAG1, DAPK2, DAPP1, DCAF12, DCK, DCX, DDR1, DDX41, DEGS1, DEK, DENND2B, DGKA, DGKZ, DKKL1, DLC1, DLGAP1, DLGAP2, DLGAP3, DLGAP4, DLX3, DLX4, DMBT1, DMTN, DNAJC5, DNASE1L2, DNM1L, DOC2A, DOC2B, DOCK1, DOCK2, DOCK3, DOK1, DOK2, DOK3, DOK5, DPPA4, DPYSL5, DRD4, DSCAM, DTNBP1, DTX1, DTX2, DUSP1, DUSP10, DUSP14, DUSP15, DUSP16, DUSP19, DUSP2, DUSP22, DUSP3, DUSP4, DUSP5, DUSP6, DUSP7, DVL1, DVL2, DVL3, DYNC1I1, DYRK1A, DYSF, E2F2, E4F1, ECT2, EEF1E1, EEF2K, EFNA1, EFNA2, EFNA3, EFNA4, EFNA5, EFNB1, EFNB2, EFNB3, EFS, EGF, EGFL6, EGFR, EIF2AK4, EIF2B3, EIF2B5, EIF2S2, EIF4B, EIF4E, EIF4EBP1, EIF5, EIPR1, ELK1, ELK3, EMD, ENC1, ENPP1, EPHA1, EPHA2, EPHA3, EPHA4, EPHA5, EPHA7, EPHA8, EPHB1, EPHB2, EPHB3, EPHB4, EPHB6, EPO, EPOR, EPS15, EPX, ERBB2, ERBB3, ERBB4, ERCC2, ERCC4, EREG, ERF, ERRFI1, ETV1, EVI5, EVL, EXT1, EXT2, EXTL1, EXTL3, F2RL2, FABP4, FANCA, FANCG, FANCL, FARP2, FAS, FASLG, FASTK, FASTKD4, FBXL12, FCAR, FCER1G, FCGR1A, FCGR2A, FCGR2B, FCGR2C, FCGR3A, FDPS, FER, FES, FEZ2, FGD6, FGF12, FGFR1, FGR, FHL2, FHL3, FKBP1A, FKBP3, FLNC, FLOT1, FLT1, FLT3, FLT4, FMR1, FN3K, FOLR1, FOXH1, FOXJ1, FOXK2, FOXL2, FOXM1, FRAT1, FRAT2, FRK, FRS2, FRS3, FRYL, FSD1, FUBP3, FUT4, FYB1, FYN, G6PC1, GAB1, GAB2, GAB3, GABRA1, GABRA3, GABRA4, GABRB2, GABRG2, GABRR1, GABRR2, GAD1, GAD2, GAK, GAP43, GAPVD1, GCLM, GCNT1, GDF5, GFPT1, GH2, GHR, GIT2, GJA1, GJA3, GJA5, GJB1, GJB2, GLI2, GLRX, GNB1L, GNS, GOLGB1, GOLM1, GORASP1, GP1BB, GP2, GP9, GPM6A, GPR63, GPRIN2, GPX1, GRAP, GRB10, GRB14, GRB2, GRB7, GRIA4, GRIN1, GRIN2A, GRIN2B, GRIN2D, GRIN3A, GRIN3B, GRIP2, GRK1, GRK2, GRK3, GRM5, GSK3A, GSK3B, GSTM2, GSTZ1, GTF2H1, GTF2H2, GTF2H3, GTF2H4, GTF2H5, GTF3A, GUCY1B1, GUCY2C, GUSB, GYS1, H1-4, H1-5, H1-6, H2BC26, HAND1, HAND2, HCK, HCN4, HCST, HES1, HES5, HES6, HEXA, HEXIM2, HIBCH, HIPK1, HMGA2, HMGCR, HMGN1, HMGN2, HMGN3, HMMR, HMOX1, HOXC10, HOXC8, HPS6, HRAS, HRNR, HSD17B4, HSP90AB1, HSPB2, HSPB8, HTR1F, HYAL2, ICA1, ICAM1, ID2, ID4, IER3, IFNA1, IFNA2, IFNA8, IFNAR1, IFNAR2, IFNB1, IFNGR1, IFNW1, IGF1R, IGSF1, IL11RA, IL12A, IL12RB2, IL13, IL15, IL15RA, IL16, IL17RD, IL2, IL21, IL21R, IL23R, IL27RA, IL2RA, IL2RB, IL2RG, IL3, IL3RA, IL4R, IL5RA, IL6, IL6R, IL6ST, IL7, IL7R, IL9R, ILK, INCA1, INHBB, INHBC, INPP4A, INPP5D, INPPL1, INSL6, INSR, INSRR, IRF7, IRS1, ISG20L2, ITCH, ITGA6, ITGAD, ITGB2, ITGB4, ITGB7, ITK, ITM2B, ITPKA, ITPKB, ITPR1, ITPR2, ITPR3, ITSN1, JAK1, JAK2, JAK3, JCHAIN, KALRN, KATNB1, KCNA2, KCNB1, KCNB2, KCNE1, KCNE4, KCNH7, KCNJ1, KCNN1, KCNQ2, KCNQ5, KDR, KHDRBS1, KIF13A, KIF14, KIF22, KIFC2, KIR2DL3, KIR2DL5B, KIR3DL1, KIT, KLHL1, KLK6, KLRB1, KLRC1, KPNA6, KRT17, KRT27, KRT74, KRTAP9-3, KSR2, LAD1, LAIR1, LASP1, LAT, LATS1, LCK, LCP1, LCP2, LDHB, LEP, LEPR, LEPROT, LETM1, LGALS13, LIF, LIFR, LIG1, LIG3, LIG4, LILRB2, LILRB4, LIME1, LIMK1, LIMK2, LIMS1, LIPE, LMNB1, LMNB2, LMOD1, LMTK1, LRBA, LRRC23, LRRC41, LRRC7, LRRK1, LSM14A, LSP1, LST1, LTBP2, LTK, LY6D, LY6E, LY9, LYN, LZTS1, MAFA, MAGEA12, MALL, MAP2, MAP2K1, MAP2K2, MAP2K3, MAP2K4, MAP2K5, MAP2K7, MAP3K1, MAP3K11, MAP3K12, MAP3K13, MAP3K2, MAP3K3, MAP3K4, MAP3K5, MAP3K6, MAP3K7, MAP4, MAP4K1, MAP4K2, MAPK1, MAPK10, MAPK11, MAPK13, MAPK15, MAPK3, MAPK4, MAPK6, MAPK8, MAPK8IP1, MAPK8IP2, MAPK8IP3, MAPK9, MAPKAPK2, MAPKAPK3, MAPKAPK5, MAPKBP1, MAPT, MARCKS, MARK1, MARK2, MARK3, MATK, MBP, MCAM, MCL1, MCM2, MCM4, MELK, MEP1B, MEPE, MERTK, MET, METAP2, MGMT, MICAL1, MICU2, MIP, MKI67, MLLT1, MNAT1, MNDA, MOS, MPDZ, MPL, MPZL1, MS4A1, MS4A2, MS4A3, MST1R, MT-CO3, MT-ND2, MT2A, MTIF2, MTOR, MUC1, MUC20, MUC4, MX1, MYCN, MYF5, MYL2, MYLK, MYO18A, MYO18B, MYO1E, MYO3A, MYT1, NABP2, NAGK, NANOS1, NAP1L4, NBN, NCF1, NCK1, NCK2, NCKAP5, NCKIPSD, NCR1, NCR3, NCS1, NDE1, NEBL, NEDD4L, NEDD9, NEFH, NEK11, NEK3, NEK6, NEK8, NES, NEU3, NFAM1, NFASC, NFATC3, NGFR, NIN, NKIRAS1, NLK, NMI, NMT1, NOS1, NOS3, NQO2, NR4A3, NRAP, NRCAM, NRG2, NRG3, NRG4, NRGN, NTF3, NTRK1, NTRK2, NTRK3, NUP107, NUP133, NUP210, NXPH3, OCLN, ODF2L, OGN, OGT, OPTC, OSM, OSMR, OXSR1, P2RX7, P4HA3, PAFAH1B1, PAG1, PAK1, PAK1IP1, PAK3, PAK4, PALM2AKAP2, PAM, PANX2, PARD6A, PARVA, PAX3, PAX7, PCDHA1, PCDHA10, PCDHA11, PCDHA12, PCDHA2, PCDHA3, PCDHA7, PCDHA8, PCDHA9, PCGF6, PCYT1B, PDC, PDE3B, PDE4A, PDE6D, PDE6G, PDGFRA, PDGFRB, PDHA1, PDIA2, PDK2, PDK3, PDLIM4, PDPK1, PEA15, PEAR1, PEBP1, PECAM1, PER1, PER2, PER3, PEX13, PEX19, PFKFB2, PFKM, PHACTR2, PHIP, PHKA1, PHKG1, PHKG2, PICALM, PIGR, PIK3AP1, PIK3C2A, PIK3C2B, PIK3CA, PIK3CB, PIK3CD, PIK3CG, PIK3R1, PIK3R2, PIK3R3, PILRA, PILRB, PIM1, PIN1, PIP, PITPNA, PITPNM1, PITPNM2, PITPNM3, PKD1, PKIA, PKIG, PKLR, PKMYT1, PKN1, PKN2, PKN3, PKP2, PKP3, PLAAT4, PLAUR, PLCB2, PLCB4, PLCE1, PLCG1, PLCG2, PLD1, PLD2, PLEK, PLEKHB1, PLEKHJ1, PLIN1, PLK1, PLK4, PLSCR1, PLXNA1, PLXNB1, POLD2, POLL, POU3F3, POU3F4, PPFIA4, PPM1F, PPP1R12B, PPP1R14A, PPP1R1B, PPP1R2, PPP1R3A, PPP1R3D, PPP1R8, PPP2R3B, PPP2R5A, PPP2R5E, PPP3CB, PPP3CC, PRAM1, PRC1, PREX1, PRG4, PRKAA1, PRKAA2, PRKAB2, PRKACA, PRKAG1, PRKAR1A, PRKCA, PRKCD, PRKCE, PRKCG, PRKCH, PRKCQ, PRKCZ, PRKD1, PRKD2, PRKDC, PRLR, PRX, PSPH, PTAFR, PTCH1, PTK2, PTK2B, PTK6, PTOV1, PTPA, PTPN1, PTPN11, PTPN12, PTPN13, PTPN18, PTPN2, PTPN21, PTPN3, PTPN4, PTPN6, PTPN7, PTPRA, PTPRB, PTPRC, PTPRCAP, PTPRE, PTPRF, PTPRH, PTPRJ, PTPRK, PTPRN2, PTPRR, PTS, PXN, PYDC1, QPCTL, RAB17, RAB1B, RAB25, RAB33B, RAB35, RAB3B, RAB4A, RAB5A, RAB5B, RAB6B, RAD17, RAD51B, RAE1, RAG1, RANBP10, RAP1B, RAP1GAP, RAP1GDS1, RAPGEF1, RAPSN, RASA1, RASA3, RASA4, RASGRP1, RASSF2, RBBP8, REPS2, RET, RGCC, RGL1, RGS16, RGS19, RGS22, RHEB, RHOA, RHOD, RHOG, RHOH, RHOQ, RHOU, RIMS1, RIN1, RIPK2, RIPK4, RND3, RNF7, ROBO1, ROCK2, ROR1, ROS1, RP1L1, RPF2, RPL13, RPL41, RPP38, RPS6KA1, RPS6KA2, RPS6KA3, RPS6KA4, RPS6KA5, RPS6KA6, RPS6KB1, RPS6KB2, RRAD, RRAS, RRH, RTKN, RTN4, S100A11, SACK1A, SAMD8, SASH1, SAT2, SAV1, SCAMP3, SCG2, SCN10A, SCTR, SDC4, SDCBP, SEC11A, SEC24B, SEC24C, SEC31A, SELE, SELENON, SEMA4D, SEMA7A, SERPINF1, SF3B4, SFN, SGK3, SH2B2, SH2B3, SH2D1A, SH2D1B, SH2D3C, SH3BGRL, SH3BP1, SH3BP2, SH3GL2, SH3GL3, SH3KBP1, SH3RF1, SHANK2, SHANK3, SHB, SHC1, SHC2, SHC3, SHMT1, SHOX, SHROOM2, SI, SIGLEC11, SIGLEC12, SIGLEC6, SIGLEC7, SIPA1L3, SIRPA, SIT1, SKAP2, SLA, SLAMF1, SLAMF6, SLC18A2, SLC1A3, SLC22A3, SLC24A1, SLC25A3, SLC25A5, SLC2A2, SLC3A1, SLC3A2, SLC4A3, SLC4A4, SLC5A1, SLC6A5, SLC6A9, SLC7A10, SLC7A5, SLC7A7, SLC7A8, SLCO2A1, SMG1, SMURF1, SNAP23, SNAP25, SNAP91, SNAPC3, SNCA, SNX1, SNX12, SNX17, SNX2, SNX3, SNX8, SOCS1, SOCS2, SOCS3, SOCS5, SOCS6, SOCS7, SORBS2, SORT1, SOS2, SPAG1, SPAG5, SPCS2, SPEG, SPEN, SPHK2, SPIB, SPIRE1, SPRY1, SPRY2, SPSB1, SRC, SSB, SSH3, STAM, STAM2, STAP1, STAP2, STAT2, STAT3, STAT5A, STAT5B, STAU1, STK11, STK16, STK36, STK39, STK4, STMN1, STMN2, STX1A, STX8, STXBP1, STXBP3, SUPT4H1, SURF2, SUV39H2, SYK, SYN1, SYN2, SYNCRIP, SYNGAP1, SYNJ1, SYNJ2, SYNJ2BP, SYP, SYT3, SYT6, SYT7, SYT9, TACC1, TAL2, TANK, TAOK1, TBK1, TBKBP1, TCL1B, TDRD1, TEC, TEK, TENT5C, TGDS, TGFA, TGFB1I1, TGFBR1, TGOLN2, TH, THEM4, THOC2, THOC5, THOP1, TIAL1, TIE1, TIRAP, TLCD3A, TLN1, TLR2, TLR9, TMEM132A, TMEM94, TNFAIP1, TNFRSF14, TNFSF11, TNIK, TNK1, TNK2, TNNI2, TNNI3, TNNT2, TNS1, TNS4, TOB2, TOM1L1, TOR1A, TPPP, TPR, TPSAB1, TPSB2, TRAT1, TREML1, TREX1, TRIM25, TRIM29, TRIM32, TRIM8, TRIP6, TRPC3, TRPM7, TRPV1, TRPV6, TSKS, TSLIG3B, TSLP, TSPY1, TSSK4, TTBK1, TTC17, TUB, TUBA1A, TUBG2, TULP1, TULP4, TUSC2, TXK, TXN, TYK2, TYRO3, TYROBP, UBASH3A, UBD, UBE2E3, UBE2R2, UGP2, UHMK1, ULK3, UNC119, USP16, USP39, USP45, USP6NL, USP9Y, UTF1, VAMP4, VAV1, VCL, VEPH1, VIL1, VNN2, VPS13A, VSNL1, WAS, WASF1, WASL, WDR13, WDR44, WDR62, WEE1, WIPF1, WNK1, WNK2, WNT5A, WRN, XK, XPA, XPO6, YES1, YTHDC1, ZAP70, ZBTB12, ZC4H2, ZFP36, ZNF32, ZNF467, ZNF622, ZNF638, ZNF7, ZP2, ZPR1, ZZEF1
